Source: Rummagene, which extracts columns of genes from supplementary tables. Genes are given as human symbols even where the study used another organism, and not in the table's order.

Genes (47): RLIM, TMEM255A, ZNF541, NAPA, NEXMIF, KIRREL2, SPATA2, RPS6KA3, SEPTIN3, FITM2, SHD, KLHL34, ARHGEF9, ZNF233, NPTXR, SLC9A7, ATP2B3, SRC, ZNF493, SYN3, EIF2S3, B4GALT5, ZNF285, ZNF626, HAS1, ZNF132, DUS1L, NMRK2, ZFP28, CDH22, EBP, CREB3L3, UQCC1, PCP4, ZNF223, KCNJ14, FUT1, ZNF682, ALG12, RNF43, RIMS4, KLHL26, CABIN1, NDRG3, SNAP29, TOM1, SHISAL1
Column: elife-70779-fig8-data2.xlsx-Raw_enrichment_results-Unnamed_2432
Caption: of the adjusted p-value of each term. See also Figure 8—source data 1 and **Figure 8—source data 2**  Enrichment results of the genes in the consensus module (colored ‘turquoise’)

Genes (47): AMER1, ZNF626, RRP7A, TBC1D25, CNKSR2, YWHAB, DSN1, FSD1, BCAS4, CRTC1, RASD2, TAB3, ZNF66, RTL6, PRDM15, MOV10L1, ZSWIM9, SPATA2, ZNF324B, ZDHHC15, ZNF285, UPB1, CDK16, ZNF470, NEXMIF, LRFN3, ZNF229, P2RX6, CYTH2, TP53RK, LARGE1, FASN, PNCK, ZNF208, BLCAP, ZNF235, PPP2R1A, SPAG4, ANKRD24, TTPAL, CBX6, C1GALT1C1, ZNF541, PTCHD1, EEF2, MTMR4, TULP2
Column: elife-70779-fig8-data2.xlsx-Raw_enrichment_results-Unnamed_2433
Caption: of the adjusted p-value of each term. See also Figure 8—source data 1 and **Figure 8—source data 2**  Enrichment results of the genes in the consensus module (colored ‘turquoise’)

Genes (46): WDR13, TMEM143, BCAS4, ZNF324, GRIA3, SYNE4, SGSM1, RBM12, NNAT, KLHL34, ZNF835, LMTK3, SHD, LANCL3, ZSWIM9, USP11, ZNF430, PKIG, CSNK1D, HOMER3, MAGEE2, PANX2, SULF2, ZBTB7A, ACOT9, TTLL1, ZNF610, SRC, ADNP, SLC7A4, MPND, ZNF180, SMIM17, PPM1E, NUP50, RBFOX2, ASB12, ZNF233, DHDH, TOMM34, ZNF91, ZDHHC15, TOM1, CBX7, PDZD4, TFF3
Column: elife-70779-fig8-data2.xlsx-Raw_enrichment_results-Unnamed_2434
Caption: of the adjusted p-value of each term. See also Figure 8—source data 1 and **Figure 8—source data 2**  Enrichment results of the genes in the consensus module (colored ‘turquoise’)

Genes (46): PHF20, LHB, ADNP, ZNF41, VSTM2L, KCNB1, SIRAL2, UBXN6, CREB3L3, SULT2B1, RASD2, ZNF528, ALKBH6, SYNGR1, TMEM191C, ZNF835, SYS1, EIF2S3, KCNK15, L1CAM, ZNF675, MAGEE1, ZBTB45, PCSK1N, SUGP2, XIAP, SMPX, FOXRED2, ZC4H2, SLC37A1, ZNF285, FSD1, MCAT, SYNGR4, TRIM37, PVR, ZNF714, DENND6B, GRK3, PEG3, DYNLT3, MAGEE2, BLCAP, TMEM143, FOXK2, MOCS3
Column: elife-70779-fig8-data2.xlsx-Raw_enrichment_results-Unnamed_2435
Caption: of the adjusted p-value of each term. See also Figure 8—source data 1 and **Figure 8—source data 2**  Enrichment results of the genes in the consensus module (colored ‘turquoise’)

Genes (47): GRIN2D, SEZ6L, SYNGR4, PIGT, TTI1, ZNF28, KCNG1, ZNF493, PTGIS, PIM2, SULT4A1, YPEL1, MGAT3, DLGAP4, ATRX, FOXRED2, PEG3, CLIP3, RIMS4, MOCS3, PTCHD1, SMG8, SEMA6B, LIN7B, ANKRD24, ZNF681, CACNG2, TSPAN7, RAB40B, TENM1, ZNF304, ZC3H12B, WDR4, MAPK8IP2, PDK3, MAGEE1, SPHK2, DNASE1L1, ZNF229, TOMM40, SYN1, EPB41L1, GTSE1, MPND, ARMC6, ZCCHC3, NNAT
Column: elife-70779-fig8-data2.xlsx-Raw_enrichment_results-Unnamed_2436
Caption: of the adjusted p-value of each term. See also Figure 8—source data 1 and **Figure 8—source data 2**  Enrichment results of the genes in the consensus module (colored ‘turquoise’)

Genes (46): SLC32A1, NDRG3, WFDC2, PNPLA5, VSTM2L, ZNF749, AR, ATP6AP1, ELK1, PGK1, GDPD1, ATP6AP2, ZNF726, ATP9A, UBXN6, MIEF1, ZNF304, ZNF208, LANCL3, NRSN2, TIPE1, ZNF180, C19orf73, KCNJ14, CACNG2, DCAF12L2, ACOT9, YWHAB, PPM1F, CLPTM1, GRIN2D, PVALB, PKNOX1, TBCD, ASPHD2, SHD, OTUD5, CERK, B4GALT5, ZNF468, ZNF529, KCNG1, DLGAP4, SHANK3, DBP, BORCS8
Column: elife-70779-fig8-data2.xlsx-Raw_enrichment_results-Unnamed_2437
Caption: of the adjusted p-value of each term. See also Figure 8—source data 1 and **Figure 8—source data 2**  Enrichment results of the genes in the consensus module (colored ‘turquoise’)

Genes (46): TRIB3, ACTR5, HPS4, ZNF772, PVR, KCTD17, XK, PJA1, ZNF91, YPEL2, ZNF749, NCAN, RPS6KA6, ZNF845, SMARCA1, DSN1, PNPLA3, EIF2S3, KCND1, NDRG3, ADSL, FSD1, PTPRS, GEMIN7, CA11, PVALB, VSTM2B, ZNF382, KCNJ14, ACOT8, U2AF1, SEMA6B, ZNF630, ZFP64, TTI1, CASK, PPFIA3, TOMM34, ACR, QTGAL, CYTH2, BCAS4, ZNF280B, TBC1D22A, ATP9A, GDI1
Column: elife-70779-fig8-data2.xlsx-Raw_enrichment_results-Unnamed_2438
Caption: of the adjusted p-value of each term. See also Figure 8—source data 1 and **Figure 8—source data 2**  Enrichment results of the genes in the consensus module (colored ‘turquoise’)

Genes (48): RRP1B, MPND, CYTH2, KCNS1, ZNF681, SRC, ZNF567, DSN1, CYP24A1, HAPLN4, ADNP, NALF2, VN1R1, OCRL, FUT1, GRIPAP1, PPP1R37, HDX, ZSWIM3, TAFA5, ZNF675, SLC9A7, FTSJ1, TOMM40, GNAZ, TIPE1, UBL4A, TMPRSS6, LMTK3, ZFP64, DHX40, ZNF549, SLC32A1, MYADM, CSNK2A1, SLC17A7, PPP1R16B, APOOL, PDK3, MCHR1, KCTD17, ADCYAP1, MN1, C19orf12, TINCR, SAMM50, DYNLT3, PLCXD1
Column: elife-70779-fig8-data2.xlsx-Raw_enrichment_results-Unnamed_2439
Caption: of the adjusted p-value of each term. See also Figure 8—source data 1 and **Figure 8—source data 2**  Enrichment results of the genes in the consensus module (colored ‘turquoise’)

Genes (47): SACK1D, ZNF711, ACTR5, TAB3, BCR, PORCN, CTSA, TMPRSS6, CCNE1, SCAF1, TM6SF2, PTPRS, ALG12, ZNF726, TULP2, PIGT, TSHZ2, PITPNB, TFE3, SRXN1, LMTK3, CLTC, SSTR3, PRKCG, ASMTL, SULT2B1, TSPAN7, CLPTM1, NKPD1, ZNF829, UBXN6, ZNF772, RTL6, SLC25A17, ZNF416, PDXK, MOCS3, DLG3, SRC, ZNF681, DOK5, CDK16, BLCAP, G6PD, XPNPEP2, SAFB, LPIN2
Column: elife-70779-fig8-data2.xlsx-Raw_enrichment_results-Unnamed_2440
Caption: of the adjusted p-value of each term. See also Figure 8—source data 1 and **Figure 8—source data 2**  Enrichment results of the genes in the consensus module (colored ‘turquoise’)

Genes (47): CCDC120, VSTM2B, SULT2B1, MOV10L1, SCRT2, TINCR, ZNF726, PRMT1, YJEFN3, WFDC2, ZNF585A, IKBKG, CBLN4, ST13, DLGAP1, NUP50, XBP1, CYP24A1, BLCAP, PTRH2, ELFN2, CHM, ZMYM3, USP11, ZNF335, LANCL3, TSHZ3, GEMIN7, TOP1, GATD3, NNAT, KCNG1, SSTR3, SPHK2, HSD11B1L, DRICH1, SEMA6B, ATP6AP2, EBP, SLC25A14, ASMT, ZNF549, BLOC1S3, DHDH, ZIK1, CACNG8, PPP1R16B
Column: elife-70779-fig8-data2.xlsx-Raw_enrichment_results-Unnamed_2441
Caption: of the adjusted p-value of each term. See also Figure 8—source data 1 and **Figure 8—source data 2**  Enrichment results of the genes in the consensus module (colored ‘turquoise’)

Genes (47): AKAIN1, NLGN4X, SIRAL2, AURKA, TBC1D25, SPHK2, ZNF41, SACK1D, XK, ELFN2, C19orf12, DBP, DKC1, WDR45, ACOT8, NNAT, ZNF569, KREMEN1, EXOC3L2, LONP1, VSTM2L, AIRE, VSTM2B, CPT1C, DOK5, PPP1R37, ANKRD27, ZNF416, FAM110A, TIPE1, MBOAT7, ARHGAP36, VPREB3, SLC12A5, ATP9A, NONO, L3MBTL2, PDXP, CILP2, NAP1L3, PANX2, LHB, SAFB, ZNF530, PTPRT, CA4, CASK
Column: elife-70779-fig8-data2.xlsx-Raw_enrichment_results-Unnamed_2442
Caption: of the adjusted p-value of each term. See also Figure 8—source data 1 and **Figure 8—source data 2**  Enrichment results of the genes in the consensus module (colored ‘turquoise’)

Genes (47): FAM133A, TDRD12, RSPO4, PDXP, ZSWIM3, CA11, DBP, MLLT1, AP2A1, KRABD4, SLC2A11, TOP1, STS, CCNE1, ZIK1, RASL10A, CDH22, MAGIX, HSD11B1L, GCAT, SYN1, CFAP410, SRSF6, NHSL2, EPB41L3, RANGAP1, CSTF1, C19orf12, MPP1, PBX4, VSTM2L, STK26, LIN7B, TTI1, PTPRS, WDR13, LILRB5, MARK4, ZNF134, NKPD1, ZNF570, DENND6B, APPBP2, ATP6AP2, CBLN4, ZFP64, GTSE1
Column: elife-70779-fig8-data2.xlsx-Raw_enrichment_results-Unnamed_2443
Caption: of the adjusted p-value of each term. See also Figure 8—source data 1 and **Figure 8—source data 2**  Enrichment results of the genes in the consensus module (colored ‘turquoise’)

Genes (47): ERCC2, SHROOM2, TTI1, ELK1, PTPRT, SUMO3, TSHZ2, CASK, FAAP24, TMEM200C, GCAT, TMEM74B, CERK, FAM209B, TINCR, ZC3H7B, TP53RK, L3MBTL1, BRCC3, GALR3, CABIN1, ZNF551, LONP1, C19orf73, FUT1, TSHZ3, CCNE1, AURKA, DIAPH2, ATF5, SLC9A7, PSPN, ZNF530, HS6ST2, PPP6R2, CA11, ZNF14, ZNF793, PCSK1N, SYP, BLOC1S3, LENG9, AP1B1, RTL5, CTSA, BCAS3, SLC32A1
Column: elife-70779-fig8-data2.xlsx-Raw_enrichment_results-Unnamed_2444
Caption: of the adjusted p-value of each term. See also Figure 8—source data 1 and **Figure 8—source data 2**  Enrichment results of the genes in the consensus module (colored ‘turquoise’)

Genes (46): ZNF335, ANKRD27, ZNF540, METTL2A, PPFIA3, POLR1G, SLX9, TOX2, SLC35A2, ZNF93, EXOC3L2, ZNF134, GPATCH1, PCDH19, ZNF473, CITED1, TEF, NLRP2, GALR3, TULP2, ADORA2A, SLC32A1, CSTF1, ZNF630, C20orf202, SRSF6, CDK16, SBF1, ANKRD54, ARHGAP28, GPC3, ACTR5, CACNA1F, ZNF154, MLLT1, RAB39B, SLC25A41, SAFB, RAE1, CYP24A1, SULF2, FUT1, NEFH, TSHZ3, CLCN4, TBC1D22A
Column: elife-70779-fig8-data2.xlsx-Raw_enrichment_results-Unnamed_2445
Caption: of the adjusted p-value of each term. See also Figure 8—source data 1 and **Figure 8—source data 2**  Enrichment results of the genes in the consensus module (colored ‘turquoise’)

Genes (46): ANKRD27, TDRD12, GDAP1L1, FOSB, HSD11B1L, TULP2, FTSJ1, ZNF671, WDR88, GP6, CRB3, KCNC3, MAPK8IP2, ADARB1, TLK2, USP11, SLC12A5, ACTR5, PIM2, SLC17A7, UPB1, CSTF2, ANKRD54, SPRY3, PPP1R16B, ZNF551, EIF3L, DOK5, TRMT2B, PPP1R3F, SNPH, KCNB1, FAM209B, DHDH, PABPC1L2B, CSDC2, ZNF682, PABIR2, NIPSNAP1, TAFA5, HCCS, PMEPA1, L3MBTL1, PSPN, MARK4, PTPRM
Column: elife-70779-fig8-data2.xlsx-Raw_enrichment_results-Unnamed_2446
Caption: of the adjusted p-value of each term. See also Figure 8—source data 1 and **Figure 8—source data 2**  Enrichment results of the genes in the consensus module (colored ‘turquoise’)

Genes (47): TDRD12, TUBB4A, RTN2, RAE1, SCAF1, LONP1, RAB22A, ZNF154, SLC25A41, ZFY, PABPC1L2A, ZNF587B, MSL3, USP27X, FKBP1A, RTL8C, SGSM1, EIF3L, SIPA1L3, PCBP3, EBP, ZNF41, SLC16A8, FAAP24, ERCC2, PPP1R16B, RAB12, GARIN5A, TMEM35A, CBLN4, FITM2, TOX2, ALG12, RDH13, SHANK3, NF2, TANC2, PTGIS, DESI1, ZNF626, CDH22, SACK1D, LHB, TRMT2B, LRP3, OTUD5, DHDH
Column: elife-70779-fig8-data2.xlsx-Raw_enrichment_results-Unnamed_2447
Caption: of the adjusted p-value of each term. See also Figure 8—source data 1 and **Figure 8—source data 2**  Enrichment results of the genes in the consensus module (colored ‘turquoise’)

Genes (47): BAIAP2L2, GDAP1L1, ZNF430, POLR1G, GPI, EPS8L1, SIRPA, TBC1D25, GPATCH1, TMEM35A, GRK3, NAP1L2, VAPB, PLCXD1, SMIM10L2B, MLLT1, MTCL1, TNFSF9, SYN1, AURKA, PMEPA1, TOP1, PRMT1, FAAP24, CABP7, KCND1, NUDT10, DRP2, DPF1, SLC25A23, B4GALT5, SACK1D, SLC16A8, USP9Y, CYB561, OPA3, COL6A1, MOV10L1, ASPDH, MEI1, FRMPD4, ZNF814, TP53RK, LHB, LIN7B, ZNF671, TTPAL
Column: elife-70779-fig8-data2.xlsx-Raw_enrichment_results-Unnamed_2448
Caption: of the adjusted p-value of each term. See also Figure 8—source data 1 and **Figure 8—source data 2**  Enrichment results of the genes in the consensus module (colored ‘turquoise’)

Genes (47): LRRC4B, RAB22A, PTPRT, PSPN, ZNF714, CCDC157, ZNF814, SMIM10L2A, SREBF2, ACE, UTY, CRB3, CSTF1, TIMM8A, SPATA2, FTCD, ZSCAN1, PRPS2, QPCTL, ZNF630, PKIG, NUDT11, SULF2, RALBP1, DENND6B, MCOLN1, FOSB, PPP1R12C, GRIPAP1, CHIC1, DRP2, C19orf73, GPATCH1, CPT1C, LIN7B, WDR13, GNAS, TMEM184B, SPINT2, ASMTL, WDR88, FITM2, ELK1, SEZ6L, PDYN, PDCD2L, TOP1
Column: elife-70779-fig8-data2.xlsx-Raw_enrichment_results-Unnamed_2449
Caption: of the adjusted p-value of each term. See also Figure 8—source data 1 and **Figure 8—source data 2**  Enrichment results of the genes in the consensus module (colored ‘turquoise’)

Genes (48): GSPT2, VAPB, SPATC1L, CAMSAP3, FTSJ1, SMIM45, KCNJ4, PPP6R2, ZNF181, ZNF493, ZNF630, KCNH6, SYT3, KCNK15, C19orf73, ZSCAN1, KCNB1, STK35, PTPRT, TIMM8A, FAM209B, VAPA, TFE3, JOSD1, PCSK1N, ASMT, LRP3, WDR88, SERINC3, DMWD, SRSF6, CATSPERG, EDN3, RTN2, TUBB4A, SLC25A41, TRAPPC2, PPFIA3, BCAS4, TMSB4Y, ASPHD2, AP2A1, SLC16A2, RNF215, SYT5, SLC9A6, GLA, ZSCAN18
Column: elife-70779-fig8-data2.xlsx-Raw_enrichment_results-Unnamed_2450
Caption: of the adjusted p-value of each term. See also Figure 8—source data 1 and **Figure 8—source data 2**  Enrichment results of the genes in the consensus module (colored ‘turquoise’)

Genes (49): GGN, NLGN4Y, NAPG, SLC25A23, RLIM, SEPTIN3, ZNF30, CCDC47, SEC14L4, PCNT, SLC17A7, SBF1, PPFIA3, ADNP, EDN3, ZNF329, ARMCX1, DNAL4, LSM14B, ZSCAN18, PKIG, TMC2, CCDC120, SHANK1, MAGED1, MYPOP, CLEC4G, L3MBTL1, EBP, ATF5, RAE1, PTGIS, SRSF6, HPS4, AP1S2, GLA, LRP3, FHL1, NOVA2, ARSF, JOSD1, FTSJ1, GPI, OPA3, PPP6R1, SLC35A2, TNFSF9, RIMS4, ZNF208
Column: elife-70779-fig8-data2.xlsx-Raw_enrichment_results-Unnamed_2451
Caption: of the adjusted p-value of each term. See also Figure 8—source data 1 and **Figure 8—source data 2**  Enrichment results of the genes in the consensus module (colored ‘turquoise’)

Genes (47): WDR13, TCF20, SLC17A7, NPTXR, NOVA2, ZNF473, CRB3, GH1, MOCS3, FGF13, ZNF329, YWHAB, L3MBTL1, PRR36, IL17RA, PIM2, ZNF675, ZNF544, WDR45, BRSK1, MN1, PMEPA1, SCAF1, QPCTL, TOX2, NOP56, PDCD2L, STS, KCNK15, SYAP1, IGFL4, MCOLN1, SLC35E4, SPRED3, SS18L1, GPI, LSM14B, B4GALT5, KLK5, PORCN, MAPK8IP2, GNAL, MAGED4B, ARMCX3, KDM5D, FXYD7, NEXMIF
Column: elife-70779-fig8-data2.xlsx-Raw_enrichment_results-Unnamed_2452
Caption: of the adjusted p-value of each term. See also Figure 8—source data 1 and **Figure 8—source data 2**  Enrichment results of the genes in the consensus module (colored ‘turquoise’)

Genes (45): HRH3, ZNF181, RYR1, PCSK1N, TUBB4A, ZNF681, KCNC3, PTPRA, RAB22A, RBBP7, FAM156A, MCF2, PDCD2L, ERVK3-1, PPP5C, SCAF1, TOMM34, OSBP2, MAGIX, RIMS4, DMKN, TGFBR3L, PRMT1, ZNF544, CHMP1B, SHROOM2, SS18L1, TOX2, ZDHHC15, TMEM121B, PITPNB, ARMCX2, OTUD5, SCN4A, DMWD, KLK7, CAMSAP3, SHANK3, EBP, RRP7A, GDAP1L1, CBX6, IL11, KCNG1, SPATA2
Column: elife-70779-fig8-data2.xlsx-Raw_enrichment_results-Unnamed_2453
Caption: of the adjusted p-value of each term. See also Figure 8—source data 1 and **Figure 8—source data 2**  Enrichment results of the genes in the consensus module (colored ‘turquoise’)

Genes (45): MAGEE1, BEX5, GNRH2, CPT1C, ATP9A, CBX7, CLEC4G, PNMA8C, DRG1, BCAS4, GPR173, MSL3, SYP, UBE2S, XBP1, GDAP1L1, ZNF726, GARIN5A, GRIPAP1, ZNF181, LDOC1, FITM2, ACR, MPPE1, CABLES2, MYPOP, REPS2, VAPB, PACSIN2, ZNF30, YWHAB, SNAPC2, PRMT1, CAPN12, PEX26, UPK1A, KLK10, HRH3, TNFSF9, SLC35A2, LRRC37A3, ZSCAN22, TBC1D25, ERVK3-1, KCNS1
Column: elife-70779-fig8-data2.xlsx-Raw_enrichment_results-Unnamed_2454
Caption: of the adjusted p-value of each term. See also Figure 8—source data 1 and **Figure 8—source data 2**  Enrichment results of the genes in the consensus module (colored ‘turquoise’)

Genes (46): AP2A1, TOMM34, TTPAL, TMSB15A, PIM2, KREMEN1, ZSCAN22, PLCXD1, ADNP, MAGEC3, IGLON5, SYS1, FXYD7, WDR13, MCOLN1, GID8, SYNGR1, FITM2, ATRX, ZNF584, AFG3L2, NHS, EIF4ENIF1, NOVA2, PNMA8A, GNAS, ZFP64, TUBA8, PRR36, PROSER3, CTXN1, AVP, TSPYL2, RGS9, CPT1C, BEX5, VSTM2B, TTLL1, CABLES2, CACNA1F, FRMPD4, ASPDH, TFE3, ZNF30, ZNF628, HNRNPL
Column: elife-70779-fig8-data2.xlsx-Raw_enrichment_results-Unnamed_2455
Caption: of the adjusted p-value of each term. See also Figure 8—source data 1 and **Figure 8—source data 2**  Enrichment results of the genes in the consensus module (colored ‘turquoise’)

Genes (47): C19orf12, DMKN, LRRC4B, PIGT, RINL, MOCS3, OTUD5, RASL10A, CYP24A1, UBOX5, IQSEC2, CCDC106, EDN3, PPP5C, RAI2, ELAVL1, AP2A1, CAMSAP3, PGK1, TGFBR3L, GID8, CHRNA4, TMSB15A, MCAT, CEP76, CACNG5, PNMA8B, VSIG10L, CCDC120, ASMTL, MIEF1, MGAT3, PISD, KCNS1, SLITRK4, SERINC3, FXYD7, TTPAL, PRPS2, TMEM191B, ZNF132, NPHS1, GPRASP1, PCSK1N, ZNF584, ATF5, PPP1R3F
Column: elife-70779-fig8-data2.xlsx-Raw_enrichment_results-Unnamed_2456
Caption: of the adjusted p-value of each term. See also Figure 8—source data 1 and **Figure 8—source data 2**  Enrichment results of the genes in the consensus module (colored ‘turquoise’)

Genes (46): MIEF1, KCNK15, ADAMTS10, CHRNA4, SYS1, CACNA1I, GPRASP2, SYT3, PRR14L, CALM3, FASTKD5, CLEC4G, FBXO27, UPK1A, SEH1L, EPN1, LSM14B, TRAPPC2, ZNF132, FGD1, DGCR6, SLC35A2, HAS1, ASMT, TTLL12, KCNQ2, SERINC3, SCML2, DOK5, RPS6KA6, CACNG4, ZNF324B, KCNG1, ZNF473, WFDC2, CCNE1, GPRASP1, WDR45, GRIPAP1, USP27X, SNAPC2, AP1B1, AFF2, PNMA8C, ATF5, KIRREL2
Column: elife-70779-fig8-data2.xlsx-Raw_enrichment_results-Unnamed_2457
Caption: of the adjusted p-value of each term. See also Figure 8—source data 1 and **Figure 8—source data 2**  Enrichment results of the genes in the consensus module (colored ‘turquoise’)

Genes (45): SYP, ACOT8, IDS, CDKL5, AP1S2, LRFN1, TSHZ3, ZNF324B, KCNC3, PPP2R1A, TFE3, RIMS4, CTXN1, NEFH, LZTS3, HDX, MPPED1, SS18L1, ZSCAN5A, RNMT, DACT3, CACNG1, ARSL, KCNQ2, CLCN5, PIGT, MAGED2, ZNF473, PRR36, PROSER3, ZNF317, CBLN4, GPRASP3, ZNF324, DGCR2, ATP9A, EEF1A2, PIM2, SHANK1, LRFN3, PNMA8A, PKIG, GPRASP2, ADSL, DEPDC5
Column: elife-70779-fig8-data2.xlsx-Raw_enrichment_results-Unnamed_2458
Caption: of the adjusted p-value of each term. See also Figure 8—source data 1 and **Figure 8—source data 2**  Enrichment results of the genes in the consensus module (colored ‘turquoise’)

Genes (46): NUDT10, THOC5, RBBP7, GARIN5A, SULT4A1, HRH3, YWHAB, HSFX1, OR7D2, STMN3, MRTFA, CCDC120, EEF1A2, TIMM50, SEPTIN5, ANKRD27, NLGN4X, STRN4, ZBTB45, AURKA, DDRGK1, TRO, KLK7, SYNE4, NPHS1, TGFBR3L, PNMA8B, ZNF519, MCHR1, ZNF610, OTUD5, PDHA1, ZNF667, GPRASP3, ZNF711, WFDC2, BEX1, KCNK15, PSMD12, ELAVL1, ZNF324, ZFP64, YWHAH, PPP1R3F, KCNC3, ZSWIM3
Column: elife-70779-fig8-data2.xlsx-Raw_enrichment_results-Unnamed_2459
Caption: of the adjusted p-value of each term. See also Figure 8—source data 1 and **Figure 8—source data 2**  Enrichment results of the genes in the consensus module (colored ‘turquoise’)

Genes (46): CSTF1, ACOT8, ZNF559-ZNF177, MAMLD1, REPS2, DNAAF9, STS, CALM3, ZFP28, TCEAL1, CABLES2, CYP24A1, KLK10, ZBTB45, SELENOV, GARIN5A, GRIPAP1, KIRREL2, BEX1, SNAPC2, RFPL2, MCHR1, NIPSNAP1, DNAJC5, ASPDH, SH3KBP1, CTSA, CHM, ADAMTS10, RIMS4, FKRP, KPNA2, USP51, WDR45, SLC25A17, TOMM34, PNPLA3, STMN3, ZNF528, USP27X, ESCO1, GNB1L, ZCCHC3, ALKBH6, TDRD12, NUDT11
Column: elife-70779-fig8-data2.xlsx-Raw_enrichment_results-Unnamed_2460
Caption: of the adjusted p-value of each term. See also Figure 8—source data 1 and **Figure 8—source data 2**  Enrichment results of the genes in the consensus module (colored ‘turquoise’)

Genes (45): SYN3, TFE3, IGLON5, SLC35D4, SHROOM2, ATRN, NHS, CLCN5, CD99L2, DOK5, ARHGAP35, ASPDH, ARSG, ZNF512B, DNAJC5, RAE1, DACT3, MAGIX, LRFN3, UBQLN2, CTSA, FAAP24, NAP1L3, YWHAB, CABP7, MAP7D2, ZNF470, EID2B, LRRC4B, ZCCHC3, SAMM50, SLC25A17, ZNF28, ST13, CTXN1, CLIP3, ZNF426, RTL10, NRSN2, GSPT2, ZNF335, ZNF317, KCNS1, GID8, TCEAL1
Column: elife-70779-fig8-data2.xlsx-Raw_enrichment_results-Unnamed_2461
Caption: of the adjusted p-value of each term. See also Figure 8—source data 1 and **Figure 8—source data 2**  Enrichment results of the genes in the consensus module (colored ‘turquoise’)

Genes (45): ELAVL1, SYNE4, NRSN2, PMEPA1, TRIB3, SYS1, EIF1AX, CCDC157, PARVB, GABRQ, L3MBTL2, NUDT10, ARVCF, CBLN4, OR7D2, ADISSP, CLCN4, HAS1, SYP, SLC12A5, ZNF562, FAM133A, GPATCH1, LRRC4B, SPIN3, SMIM17, SAMD10, LARGE1, DYRK1B, MAGED4B, RAB9B, ZNF512B, CHRNA4, NPAS1, SSTR2, ST13, RMC1, STRN4, SYT3, CCDC120, RAI2, ZNF529, TOMM34, ZNF335, ZNF468
Column: elife-70779-fig8-data2.xlsx-Raw_enrichment_results-Unnamed_2462
Caption: of the adjusted p-value of each term. See also Figure 8—source data 1 and **Figure 8—source data 2**  Enrichment results of the genes in the consensus module (colored ‘turquoise’)

Genes (46): ZNF845, TCEA2, RAB9B, PIGT, CNKSR2, AURKA, SAMD10, RAB22A, PSMC4, PPP1R3F, NSDHL, TOM1, DIAPH2, ZNF559-ZNF177, FAM156A, CSNK2A1, KCNS1, COG1, PIN1, CDC25B, CDH22, KCNQ2, FKRP, SPIN2B, WDR45, TRIB3, ALKBH6, ZNF835, RNF215, ANKRD29, ADAMTS10, TANGO2, SHISAL1, SCML2, L3MBTL2, BBC3, SLC12A5, ZCCHC18, HCCS, ZNF382, ZNF649, SHANK1, RANGAP1, CLIP3, NUDT11, WDR88
Column: elife-70779-fig8-data2.xlsx-Raw_enrichment_results-Unnamed_2463
Caption: of the adjusted p-value of each term. See also Figure 8—source data 1 and **Figure 8—source data 2**  Enrichment results of the genes in the consensus module (colored ‘turquoise’)

Genes (47): ZNF529, ARHGAP35, TP53RK, RANGAP1, ZNF567, KLHL34, RAB37, PNMA3, CDKL5, AP5S1, OPRL1, CSTF1, MAGIX, SRXN1, TTC39C, ZNF426, ZNF546, PCDH19, MYADM, ZC3H7B, ZNF615, CDH22, RTN4R, ZXDB, RASD2, SHFL, EEF1A2, KLK5, CSNK2A1, LRP3, ACOT8, ZNF317, MEIS3, PIGT, RTL6, KLK7, MSL3, ZCCHC18, CLIP3, VAPB, SEC14L4, GPR173, TCEA2, USP27X, GSPT2, PEG3, RADX
Column: elife-70779-fig8-data2.xlsx-Raw_enrichment_results-Unnamed_2464
Caption: of the adjusted p-value of each term. See also Figure 8—source data 1 and **Figure 8—source data 2**  Enrichment results of the genes in the consensus module (colored ‘turquoise’)

Genes (48): ARHGEF9, KPTN, KLK7, KLK10, FRMPD4, WFDC2, ZNF382, RAE1, RS1, ZNF74, ZNF529, PTCHD1, CABYR, ANGPTL6, SRXN1, ZC3H7B, FOXRED2, NPAS1, SCRT2, CSTF2, OR7D2, OPRL1, ZNF780B, SYP, STMN3, PRKCG, SEC14L6, TP53RK, PWWP3B, PANK2, NUP50, ZNF304, SULF2, LOC102724200, MAGED1, TEF, TSPYL2, PNMA6A, PPP2R1A, ZNF829, FADS6, RNF128, ZSWIM3, GNAS, ZNF562, GPI, CLCN5, SLC8A2
Column: elife-70779-fig8-data2.xlsx-Raw_enrichment_results-Unnamed_2465
Caption: of the adjusted p-value of each term. See also Figure 8—source data 1 and **Figure 8—source data 2**  Enrichment results of the genes in the consensus module (colored ‘turquoise’)

Genes (47): SULF2, SLC12A5, KCNB1, IQSEC2, BBC3, NAPA, PDCD2L, CACNG2, SCARF2, SLC35E4, KCTD2, MAGED4B, PMEPA1, ZNF610, PRPS2, RNF24, FAM110A, ZNF749, ACOT9, CACNA1F, ZNF585A, ZNF559-ZNF177, DNAJC5, LOC102724594, PIN1, TRMT2B, ZNF780A, AMER1, SCRT2, ACOT8, NUDT10, RADX, CSDC2, ICAM5, EDN3, KLK10, ZNF382, TBC1D8B, KPTN, CACNG8, ZNF521, IGLON5, TEF, PDHA1, ZNF567, PNMA6F, SIRAL2
Column: elife-70779-fig8-data2.xlsx-Raw_enrichment_results-Unnamed_2466
Caption: of the adjusted p-value of each term. See also Figure 8—source data 1 and **Figure 8—source data 2**  Enrichment results of the genes in the consensus module (colored ‘turquoise’)

Genes (47): ZNF829, PPP1R3F, MBOAT7, LSM14B, DESI1, OSBP2, SH3KBP1, PTGIS, NAPA, TBC1D8B, ASB12, FGD1, FRMPD3, RAB22A, ZNF772, TRAPPC2, RBM11, TAF4B, ADRA1D, ZNF567, ARMC7, MEIS3, ZNF512B, CDH22, ZNF875, ATP2B3, ZNF541, FAM110A, RSPO4, FAM156A, ZSWIM3, VSIG10L, KCNB1, GTSE1, CSDC2, TMEM35A, MAP3K10, PVALB, ZNF181, EIF2S3, ZNF528, ZNF426, KLHL22, IGLON5, ZGLP1, NUDT11, SHFL
Column: elife-70779-fig8-data2.xlsx-Raw_enrichment_results-Unnamed_2467
Caption: of the adjusted p-value of each term. See also Figure 8—source data 1 and **Figure 8—source data 2**  Enrichment results of the genes in the consensus module (colored ‘turquoise’)

Genes (46): TP53RK, ZNF562, VSIG10L, ZNF549, DESI1, GSPT2, PRNP, PDK3, GPR173, LILRB5, DRP2, C20orf202, ZNF28, GLRA2, TTC9B, HAS1, PTGIS, VAPB, SS18L1, ZNF829, INPP5J, FDX2, FRMPD3, MAP7D2, ZNF875, CERK, SAMD10, PNCK, SLC8A2, JPT1, KCTD17, MEI1, ZNF30, KCTD1, NRIP1, USP27X, AR, PRPS1, CTSA, RSPO4, B4GALT5, ANGPTL6, ZSWIM9, ZNF569, PI4KA, MAGED2
Column: elife-70779-fig8-data2.xlsx-Raw_enrichment_results-Unnamed_2468
Caption: of the adjusted p-value of each term. See also Figure 8—source data 1 and **Figure 8—source data 2**  Enrichment results of the genes in the consensus module (colored ‘turquoise’)

Genes (46): PDE4A, ZNF615, SNAP29, SPATA2, ZNF335, CLCN5, CDH2, CCNP, TMEM74B, PJA1, TCEA2, CLTRN, ICAM5, HRH3, FAM156A, LANCL3, ZNF569, LENG9, HAS1, MEI1, MAGEH1, TIMM8A, DRG1, PIN1, SLC23A2, KCNB1, EIF1AX, GNAS, B4GALT5, TAFA5, FXYD7, ZNF468, ZNF585A, ZNF416, TMEM143, SNPH, USP25, PRPS1, ZNF570, PDZD4, TSPYL2, TMPRSS6, KPTN, GGA3, TSC22D3, SREBF2
Column: elife-70779-fig8-data2.xlsx-Raw_enrichment_results-Unnamed_2469
Caption: of the adjusted p-value of each term. See also Figure 8—source data 1 and **Figure 8—source data 2**  Enrichment results of the genes in the consensus module (colored ‘turquoise’)

Genes (46): FKBP1A, SHFL, ZIK1, GLA, B4GALT5, CABLES2, AP1S2, CNKSR2, P2RX6, BCAS4, EDN3, L1CAM, ACSL4, ZNF570, CDKN2D, USP51, DLG3, NAPA, SREBF2, NUDT10, NLRP2, ZNF615, B4GALT6, PLD3, TNFRSF13C, TSC22D3, GRB2, ALG12, CHODL, XK, ZNF845, C20orf202, ZGLP1, SPATA2, ZNF875, WNK3, SYNGR4, CDS2, OPRL1, DMKN, SSTR3, SLC12A5, EIF4ENIF1, GPR173, PPP2R1A, ZNF793
Column: elife-70779-fig8-data2.xlsx-Raw_enrichment_results-Unnamed_2470
Caption: of the adjusted p-value of each term. See also Figure 8—source data 1 and **Figure 8—source data 2**  Enrichment results of the genes in the consensus module (colored ‘turquoise’)

Genes (45): LSM14B, SNPH, ELFN2, NCAM2, SEPTIN3, GAREM1, ACSL4, CHGB, DYNLT3, PPP2R1A, MYADM, SPATA2, ARMCX1, HIPK4, MOV10L1, LOC102724200, GID8, FDX2, UPK1A, KLHL34, RBBP7, PISD, ZNF610, ZMYM3, FGD1, RTL9, ZNF530, RDH13, ZNF793, TSPYL2, ZNF569, SIRPB1, SLC7A4, ZNF541, EVPL, CDH22, GRIN2D, NUDT11, ANGPTL6, TNFRSF13C, ZNF540, ADNP, DNASE1L1, CARM1, UBQLN2
Column: elife-70779-fig8-data2.xlsx-Raw_enrichment_results-Unnamed_2471
Caption: of the adjusted p-value of each term. See also Figure 8—source data 1 and **Figure 8—source data 2**  Enrichment results of the genes in the consensus module (colored ‘turquoise’)

Genes (43): PROSER3, PDE4A, YIPF2, ZNF540, LOC102724594, TP53RK, PAK3, PRKCG, TMEM191C, ICAM5, GALR2, WNK3, PDXP, RTL9, MOCS3, DEPDC5, SMPX, LRRN4, EPS8L1, SPIN3, SPTBN4, ZNF570, ASXL3, MAGED2, GSPT2, ARMCX3, BCAS4, SIRPA, KCNJ14, TCF20, ZNF528, ATP6AP1, NHSL2, APP, FKBP1A, ZSWIM9, RRP7A, CHRNA4, ZNF134, SS18L1, TSPAN7, PANX2, REPS2
Column: elife-70779-fig8-data2.xlsx-Raw_enrichment_results-Unnamed_2472
Caption: of the adjusted p-value of each term. See also Figure 8—source data 1 and **Figure 8—source data 2**  Enrichment results of the genes in the consensus module (colored ‘turquoise’)

Genes (44): ZNF793, G6PD, PAK3, SULF2, PDYN, FGD1, KCNG1, ZNF154, NPHS1, TIMM29, RRP7A, YWHAH, KCNQ2, LTBP4, MAGED4B, PACSIN2, ARMCX2, DCX, RBM11, TMEM143, SIPA1L3, ZGLP1, NOL4, UBE2L3, RTL5, CDKN2D, SPIN2B, HRH3, CACNG7, GCAT, MBTPS2, PPP1R12C, HEMK2, ADAMTS5, TRO, ATP6AP2, BMP2, CYTH2, ADNP, NHS, ZNF28, SIRPA, RNF157, DENND6B
Column: elife-70779-fig8-data2.xlsx-Raw_enrichment_results-Unnamed_2473
Caption: of the adjusted p-value of each term. See also Figure 8—source data 1 and **Figure 8—source data 2**  Enrichment results of the genes in the consensus module (colored ‘turquoise’)

Genes (42): ZNF540, SYNGR4, PTCHD1, YPEL1, CABLES2, STK35, FDX2, SMARCA4, PRPSAP1, PPP6R2, TRPC5, CARM1, RAI2, SIPA1L3, ZNF671, ZXDB, NRIP1, PACSIN2, RFPL2, KIRREL2, RWDD2B, LMTK3, SYT5, IKBKG, MAPRE2, MAGEH1, GALR3, MOCS3, DPF1, PABPC1L2B, MAGED2, ZNF468, ATP9A, EEF1A2, KCNB1, NUMBL, CACNG8, TMX4, TTLL1, FAM156A, DCX, CASK
Column: elife-70779-fig8-data2.xlsx-Raw_enrichment_results-Unnamed_2474
Caption: of the adjusted p-value of each term. See also Figure 8—source data 1 and **Figure 8—source data 2**  Enrichment results of the genes in the consensus module (colored ‘turquoise’)

Genes (43): SYN3, ZSCAN1, BEX5, MBOAT7, TRPC5, HTR2C, TTLL1, SPC24, SBF1, PTGIS, INO80C, ZNF845, SPINT2, STMN3, GID8, UBE2O, EGLN2, PLCB1, ARHGEF9, TTLL12, MYADM, USP25, DPF1, ZFP64, KRABD4, TRO, KCNG1, PPP6R1, PABPC1L2A, YIPF2, DKC1, USP51, GRIN2D, LRFN3, MAPK1, CCT8, SCML2, SULT2B1, PDE4A, EIF2S3, ANKRD54, GPR173, NOP56
Column: elife-70779-fig8-data2.xlsx-Raw_enrichment_results-Unnamed_2475
Caption: of the adjusted p-value of each term. See also Figure 8—source data 1 and **Figure 8—source data 2**  Enrichment results of the genes in the consensus module (colored ‘turquoise’)

Genes (45): CHODL, SPHK2, MCAT, PRKCG, KCNJ14, IL13RA2, SPINT2, CYP24A1, ANKEF1, LARGE1, SULT4A1, GRIK1, PPM1F, ATP9A, HTR2C, MAPK8IP2, CATSPERG, B4GALT5, TMSB15A, TIMM29, MPP1, MAGEH1, TSPYL2, CHRNA4, AMER1, CYGB, SPIN3, PTPRA, CYP2A6, LENG9, ZSCAN18, NAP1L2, SLC9A7, SLC39A6, EIF3L, RAB3D, CDKN2D, PDK3, BRSK1, TSHZ2, DNAJC5, ZNF331, SYNE4, SIPA1L3, CDKL5
Column: elife-70779-fig8-data2.xlsx-Raw_enrichment_results-Unnamed_2476
Caption: of the adjusted p-value of each term. See also Figure 8—source data 1 and **Figure 8—source data 2**  Enrichment results of the genes in the consensus module (colored ‘turquoise’)

Genes (45): SMARCA4, ATP1A3, IL11, RSPH14, LANCL3, CYP24A1, IQSEC2, DOK5, CDK16, TTLL12, PPEF1, TOM1, CARM1, MYADM, ZNF329, CATSPERG, ZNF512B, RAB39B, DPF1, DBP, USP51, AVP, NCAM2, TIAM1, SLC16A8, MOCOS, GNRH2, NLRP2, GGN, MXRA7, KLHL13, PNPLA5, ZFP64, CYTH2, SPIN2B, SLC16A2, KCNQ2, PLPPR2, CACNG8, SHANK3, ALKBH6, SPATA2, ARMCX5, ASB12, SNAP25
Column: elife-70779-fig8-data2.xlsx-Raw_enrichment_results-Unnamed_2477
Caption: of the adjusted p-value of each term. See also Figure 8—source data 1 and **Figure 8—source data 2**  Enrichment results of the genes in the consensus module (colored ‘turquoise’)

Genes (45): SAMM50, GRIK5, RASD2, SPINT2, UBE2S, FHOD3, ISM1, BCAS4, UBQLN2, GP6, PDHA1, WDR44, APP, YIPF2, GNAZ, JMJD6, ZC4H2, EEF1A2, SPC24, FAAH2, SAMD10, AVP, FGD1, ELAVL3, BAIAP2L2, ZNF544, GPRASP1, HUNK, CYP24A1, LMTK3, GGN, CLIP3, CBLN4, PLCXD1, RLIM, UBOX5, PRKCG, MBOAT7, TMLHE, DOK5, CA11, USP11, XK, SPRED3, MPPED1
Column: elife-70779-fig8-data2.xlsx-Raw_enrichment_results-Unnamed_2478
Caption: of the adjusted p-value of each term. See also Figure 8—source data 1 and **Figure 8—source data 2**  Enrichment results of the genes in the consensus module (colored ‘turquoise’)

Paper: PMC9005191 (part 151 of 167)
